Paper: PMC10698276
Source: Rummagene, which extracts columns of genes from supplementary tables. Genes are given as human symbols even where the study used another organism, and not in the table's order.

Column: mmc5.xlsx-GSE_nodes_grey60-names
Caption: Multimedia component 5
Genes (199): CORO7 VCY1B ARPC4 RUSF1 STAU2 HLA-E PRAMEF9 FOLH1 RBMXL1 FUT4 CYP51A1 ZGPAT DNMT3L BACC1 RPL32 PPT2 PABPN1 NBL1 POMZP3 SDCBP2 RNASE4 COL14A1 RAB4A DENND10 GALNT4 ACAP1 RBKS HSPA1A ARL2 CSNK1E OR4M2 FSTL1 DBNDD2 MSMP ZNF816 MAIP1 SSX2 HYPK WASHC1 NUDT3 GAGE6 ZNF511 PRR5 CHMP3 TBCCD1 HSPA1B RPL23A PIGY UTP14C NUDT4 FXYD2 DNAJC25 ACAT2 CRPPA MAP2K3 ACSM2B S1PR3 AGPAT1 TXNDC5 RMI2 UGT1A9 ADORA3 RPL13A CARD9 TICAM2 PRKRIP1 UGT1A4 TATDN2 APOBEC3B MRPS24 BTNL8 CCL14 ECSCR LCAT TMSB15B GREP1 TLCD4 RBM12 UGT2B11 CPT1B SHISA8 PLGLB1 DEFA1 TAF6 DHRS4 CD302 PTGDS CCL15 RBM4 BPHL EGLN2 FAM156A ANKHD1 CDC40 LOC728392 APOC4 GGT1 RSPH10B AS3MT ST7 FBXO16 TNFSF12 PPP1R3G GOLGA8S ID2 HLA-A TVP23B HAUS7 PMF1 CCDC32 ROPN1 TUBB3 PCDHGA12 MRPS6 PCDHGB6 TAX1BP3 ZBTB24 RNF5 INMT RAB43 AMT C1orf185 POU2AF3 CPNE5 LRCH4 BCL2L2 MREG GNG10 SMIM1 VGLL4 IGF2 MTHFS TRRAP FMC1 PCDHA9 UGT1A7 SERF1A CKLF GRXCR2 MAP1A IPO11 LEPROT RAD51AP2 ARHGAP19 LBHD1 QSOX1 NICOL1 C8orf82 BLOC1S1 SMIM11 HSPB2 DHRSX CSNK2A1 FIS1 FXYD5 C5orf58 ATRIP TAP1 TMSB4X CMC4 RPS10 PHOSPHO2 UGT1A3 WFDC1 UBE2QL1 STIMATE CBS NPC2 ADORA2A ASB3 RPP21 ZDHHC14 ZNG1E HLA-B INAFM1 HLA-DRB3 ACAD11 RAB4B DEMA1 TOP6BL RPL37 ITGA1 HSH2D LTC4S C18orf32 BSCL2 PLSCR3 KIF27 NDUFC2 AMACR MINDY4 TPSAB1 H4C8 TMEM64 ZNF207 TREX1 ZHX1 DNLZ GP1BB

Column: mmc5.xlsx-GSE_nodes_red-names
Caption: Multimedia component 5
Genes (607): EDN1 GSDME PPP1R2 FNDC1 MYB NPNT FAM13C PARM1 CTSK MYO10 ITM2C MEF2C IFT57 CPZ VEPH1 PAPSS1 ENDOD1 MAP1B COL5A2 PDGFD MRC2 COL4A1 GULP1 AOX1 HPS3 GRHL2 CNN1 FMOD SHISA3 CCNI RASL11B IQUB HTR2B RAP2C EVA1C PAM CCL21 LAMA2 MFGE8 RGS14 COL15A1 FAP GCNT4 PKHD1L1 LHFPL6 PIWIL4 PLCXD3 SCAMP1 ADAM28 ADGRB3 COX7A1 GSTP1 PLCE1 ITGA2 EPHA3 INPP4B MT1X TMEM243 JAM2 FAM180A GLI2 LOX GRAMD1B GUCY1A1 PLAT ISYNA1 TRPC1 CCL28 SPP1 RNF150 JHY NR2F1 HSPB1 ZFPM2 EDNRA STK39 COL6A1 CLSTN1 PACRG MTARC2 VTCN1 HSPA2 JAM3 CCND2 LRRC32 LRRC49 NEXN SLC12A2 SERPINH1 PDGFRA LAMC3 MOB3B OAF PROM1 SPON1 VCAN ADGRA2 FLNA MAP3K1 FCER1A FRZB EFEMP1 NAV3 PCDHB12 SLIT3 VIM BNIP3L DCK ZEB2 FBXL2 LRRC17 GLB1L SCRN1 PTPDC1 GNPDA2 C1QTNF7 OGN PRR16 EIF4E3 OLFML3 ADAM23 FMO2 IGFALS CAMK1 PRKX MMRN1 SKAP2 ITPR3 CCDC112 RGS7BP PNMA2 PMP22 FLRT2 APOBEC3C MAPK10 NAP1L3 LGR6 SPARCL1 IGFBP7 FKBP10 TGFB2 ELOVL7 CKB RGS4 LEF1 LTBP2 FSTL3 PWWP3B MMP7 MSC CHST3 IFT52 OSBPL10 ITGBL1 DPYSL3 BNC2 GALNT15 ZNF154 ATP10A PHF19 NPY5R CAV1 AEBP1 METTL24 CDH6 ARMCX2 NFASC SEMA3A EAF2 UBE2E2 FMNL3 GYPC CTNND2 CACNA2D1 KCTD12 DUSP18 ELAPOR2 TUSC3 PROCR SH3YL1 LRCH2 LAMP5 KIT NOX4 COLEC11 PCNX2 EBF1 MT1F ARAP3 MAP2 C7 ZNF532 TWSG1 FGD5 BHLHE41 ITGA8 EMCN STMN2 CRACD A2M COL6A3 SMOC2 FLNC FZD7 F13A1 CCDC3 TRPV6 MEOX2 GLI3 CYP2E1 ITGB8 BGN LMOD1 VWF SEMA3D PLA2R1 SH3PXD2B DCLK2 TRAK2 BMP5 ABLIM2 NIBAN1 RBP1 TNFRSF21 PDE1A PLXDC2 PIP4P2 ACTA2 C1orf116 C1orf198 CD24 C18orf54 CLIC6 DNAH7 CFTR LRRN1 SPARC TAGLN MECOM SLC25A37 HDGFL3 SUSD2 RALYL RAB11FIP1 OXCT1 TIMP3 SLC28A3 EHD2 DSE GUCY1B1 DCP2 ENPP5 UST RAB34 PDGFRB STXBP1 SFRP4 HOXB3 FRAS1 PTBP3 SHROOM4 AP3M2 BBX FLT4 SELENOM DNAAF9 SSBP2 ZC2HC1A ADAMTS2 TC2N DRC11 MGP COL4A3 MAMDC2 PODN CDH11 LUM RARB FGD1 ANKRD50 CYBRD1 SDHAF4 APOF SMCO4 CACNA1C EHF WDR77 CHST4 PTPN13 FGF13 PRMT2 DACT1 MT1M STK35 COL4A2 COL6A2 CXCL12 RALGPS1 TSPAN15 MAML2 EPHB3 AGXT2 MUSK MT1H PFKP C9 TCEAL3 ZNF462 PDZRN3 APOD SPIN4 IFRD2 SRPX SELP ABCC4 PRKD1 CRIM1 LGALS3 CPA3 SHROOM3 KIRREL1 ADCY3 TIMP1 IGFBP6 LRRC7 F3 CD248 THY1 CCR6 SCN7A TREM2 OMD TLCD5 DCN MOXD1 APCDD1 CFI GLT8D2 MT1E DPT CRYAB ARHGEF17 SLC24A3 COL8A1 THPO RFTN2 PTGIS RBMS3 SEMA3E STXBP5 GNG11 NPR3 PLCB4 B3GALNT1 SLC5A1 BEX4 ASAP1 COL3A1 ZNF521 IGFBP5 CLDN11 CACNB3 SNTB1 LAMA4 EMILIN1 ENPP2 PRPS1 ID4 SLC25A12 GGT5 HOXB4 GGH GLG1 TUBA1A IFI27L2 PRELP VGLL3 LTBP4 TRPC3 AFAP1 CAVIN1 LBH ENTREP1 AGPAT4 C6 R3HDM2 FBLN1 ABI3BP RERG GASK1A CLSTN2 MTFR1 MRPL2 ATL1 C4A CAV2 SLC45A4 ANXA3 ERP27 MMP2 NCK2 GPC4 PLPP4 C12orf75 RNF227 TLL1 MYL9 TPM2 LRRC1 SSPN MRPL32 ZNF83 COL1A2 NME5 SPRY1 CD47 TLR1 CASQ2 BACE2 ECRG4 AMPD1 ANTXR1 CYYR1 NALCN TMEM51 STAU1 DLG3 LDOC1 PLPBP COL5A1 VCL TMEM144 CLMP ALKAL2 EFEMP2 ROBO1 RERGL DHRS2 ANGPT1 CDC42SE2 MYOZ1 VEGFC TCF21 TIMP2 ADAMTSL2 SNCAIP HMGN4 SULF1 ARMCX1 SLIT2 UNC5B ITM2A PDIA5 TFF3 ADGRV1 AQP7 COL1A1 GLRB GBGT1 KIF5C ARMC12 EVC FERMT1 IGF2BP2 STARD3NL NEO1 CHST10 SEMA3C LXN MYLIP PMEPA1 GPD1L FBLIM1 HEYL MT1A NCS1 DCDC2 MFAP4 GSN CHRDL1 LOXL2 HSPB6 FABP4 PEA15 CH25H FZD3 BICC1 ANGPT2 PTPN14 AJAP1 CCBE1 NEK11 DENND2A HDDC2 STING1 OGFRL1 PLAAT3 LETM1 CYTH3 SCD5 PFDN1 GAPT PLVAP DPYSL2 CSGALNACT1 SLFN12 SLC9A1 NOTCH3 SCTR CD34 JAG1 MT1G EPCAM MYH11 PHLDB1 PRKG1 COL12A1 CCDC80 SERPINE2 CKMT2 MSRB3 IQCK BOC STK4 ZNF827 SLCO3A1 CAMK1G PCDHB4 AQP1 ARL6IP5 ITIH1 CERCAM NIBAN2 HMGB2 RIN2 DAAM2 CLIP3 GIMAP7 RHNO1 CHST15 METTL9 GPX8 PCDH18 CRISPLD2 RECK ANK3 TMEM156 AIF1L IGSF10 CLDN10 LAYN SLC17A2 ASPN MRAS EPB41L4A SYT11 SLC19A3 LDAF1 FBLN5 MGAT4C PDE3A FBN1 STARD5 EDIL3 PODXL CCL19 ENG TMEM47 S100A10 PRSS23 ADCY5 ATP8B2 ZNF287 MARCKS C2CD2 NT5DC2 ITGA9 NTRK2 OSBPL3 SOD3 F2R SFRP5 SYTL2 ARHGEF10 RNASE1 GPC3 IGFBP3 GABRP SLCO2A1 PEX11A SESN1 ANGPTL2 LAMB1 RPA3 BARD1 PRICKLE1 EPHA4 SVEP1 RTN1 THBS2 PCSK5 SGIP1 MFSD6 KCNS3 NDN TSHZ3 HOXA2

Column: mmc5.xlsx-GSE_nodes_skyblue-names
Caption: Multimedia component 5
Genes (62): ZMAT3 BAIAP2L2 UQCRQ PDGFA HKDC1 EEF1A2 ADRB2 NQO1 CAP2 CXCL6 FAM169A PDZK1IP1 FUCA2 PYGB TMPRSS3 POF1B MUC13 RASEF ATP6V0D2 MYH9 EPDR1 LIPH MAPK13 DRC4 ITGB5 TCEAL9 DEFB1 SLC35G1 RPL39L ERICH5 KRT7 SLC51B SLC34A2 KRT23 ATP6V1E1 SPA17 CLEC4M PVALB AKR1B10 TGFBI FCN2 GPX3 ANO10 SCUBE1 CA12 FAM3B HDAC11 SPTAN1 RPS27L ANXA11 ST14 CAPN6 NIPAL2 EZR C1orf210 TESC ESRP1 P4HA2 HEXB S100A14 CTNNA1 PPIC
